Gene lists read by software from the paper's tables and supplementary files (Rummagene). Names were converted to human gene symbols, whatever the organism studied; row order is not kept.

Genes (312): F13A1, FETUB, C1QC, HLA-A, FLNA, HBD, APOM, PRDX6, FTL, PRG4, SERPING1, TTR, S100A8, CFHR1, SERPINA10, HSPA5, MMRN1, PDIA3, TPI1, FGB, C7, PFN1, ECM1, ABCC2, F5, HGFAC, APOH, CLEC3B, GGH, CAMP, CRP, GPI, HBG1, LCP1, LGALS1, CFHR2, IGFBP2, FN1, SERPINA1, RAP1B, MASP2, CD5L, ACTR3, HBB, CPB2, TGFBI, B2M, CFP, PARVB, FCGBP, LIMS1, AGT, MMP2, APOC4, IGL, C1QA, APOC3, IGLL1, LILRA3, SAA2, MYL6, APCS, IGLL5, CTSD, FCGR3B, AMBP, PIGR, F11, LRG1, ALB, CFI, F10, OAF, LPA, TF, IGFBP3, MINPP1, SLC4A1, APOD, NEB, SHBG, PIKFYVE, ARPC1B, HP, SAA1, COL18A1, ITIH4, C1RL, APOA2, SELP, RNASE4, CFL1, SAA4, CFB, CAP1, PLG, KRT86, SERPINC1, CPN1, GPX3, SELENOP, PROC, APOE, CHN2, CETP, C2, ENPP2, SH3BGRL3, MYL12A, PCYOX1, CLU, DEFA1, ITGB3, EFEMP1, HPX, S100A9, PZP, ICAM1, SPARCL1, AHSG, TUBB1, ZYX, FBLN1, HABP2, LCN2, IGFBP6, C6, SPARC, CNN2, RTN4R, APOL1, AZGP1, SERPINA5, SERPINF2, TLN1, CA2, KRT1, CP, CALR, ACTG1, SLC2A14, CNDP1, ATP2A3, GSN, ORM1, ORM2, KRT9, RAB10, FOXN4, LCAT, FGL1, PROS1, ANG, APMAP, STOM, PDLIM1, LOC102723407, TPM4, F7, KLKB1, ATP5F1B, GAPDH, VNN1, GC, LDHB, THBS4, COMP, PON1, YWHAZ, TAGLN2, ACTB, FGA, MAN1A1, HSPG2, PROZ, OGN, CST3, SELL, ADIPOQ, GP1BA, GSTP1, TFRC, MST1, ALDOB, VASN, HBA1, JCHAIN, VCL, F9, GPLD1, F13B, SERPINA4, FCN2, MYH9, LTF, LOC102724971, VTN, CORO1A, PPBP, S100A12, KRT10, SERPINA6, ITIH1, CDH13, ANGPTL6, ANXA6, TGFBR2, CFD, ACTN1, APOF, QSOX1, C4BPB, A1BG, C8G, LBP, C4A, LGALS3BP, APOC1, TUBA4A, ANK1, PPIA, PKM, ATRN, YWHAE, PARN, APOA1, TNXB, CAVIN2, PLTP, MFAP4, TIMP1, F12, BCHE, SERPINA3, PSMA5, PRDX2, PCOLCE, RTN4, RBP4, BST1, CD14, C4BPA, C1R, MICU2, CA1, BLVRB, APOC2, F2, SYNM, SERPIND1, COL6A3, BTD, CLIC1, MMRN2, AACS, ERN1, HPR, SERPINF1, PI16, C1S, KRT2, CAPZA1, AFM, CORO1C, TPM3, FERMT3, APOB, SERPINA7, C5, MBL2, TUBB, PGLYRP2, CAT, PCSK9, RNASE1, HSPA8, CFHR5, C8A, APOA4, ITIH2, IGFALS, TYMP, WDR1, C4B, IGFBP4, LUM, C9, C3, ITGA2B, KNG1, LYZ, ITIH3, ALDOA, PF4, C8B, VWF, DBH, ACTC1, A2M, CFHR3, PRSS1, CFH, SLC35D4, FCN3, PLEK, GREB1L, THBS1, INHBC, C1QB, CHL1, CPN2, HRG
Column: media-4.xlsx-covid19_Hansen_proteomics_diff-Analyte
Caption: linear models described here can be found in Supp. File 3 (SOMAscan® proteomics) and **Supp. File 4**  Supplementary File 4. Mass Spectrometry Plasma Proteomics. Differential abundance analysis of MS proteomics from COVID-19-positive versus COVID-19-negative patients using a linear model adjusting for age and sex. Columns include (A) analyte, (B) analyte description, (C) SwissProt ID, (D) average value of COVID-19-negative samples, (E) average value of COVID-19-positive samples, (F) fold change, (G) log2 fold change, (H) p-value, and (I) adjusted p-value (q-value) via Bonferroni-Hochberg (BH) method

Genes (41): ICAM1, IL17C, IL7, VEGFD, IFNB1, MIF, PIGF, IL15, IL17D, IL13, CXCL11, IFNG, CCL27, CCL13, IL4, IL9, TSLP, CCL7, IL6, IFNA2, IL3, IL17F, CCL17, IL10, IL22, IL18, IL31, TPO, CHI3L1, IL27, EPO, TNFSF10, IL17B, CCL15, CCL8, IFNL1, CXCL10, CCL2, IL17A, IL5, IL2
Column: media-12.xlsx-Spearman_corr-Analyte
Caption: Supplementary File 12. CRP-MSD Cytokine Correlations. Results of Spearman correlation analysis between mass spectrometry CRP levels and cytokine, chemokines, and immune factors identified by Meso Scale Discovery technology. Columns include: (A) analyte, (B) Spearman rho value, (C) p-value, and (D) adjusted p-value (q-value) via Bonferroni-Hochberg (BH) method

Genes (304): RAB10, ORM2, CFI, WDR1, APMAP, HPR, SERPINA1, CP, APOL1, PSMA5, HLA-A, LPA, ITIH1, RNASE4, C8G, HABP2, CORO1A, CPN2, PROS1, C1RL, TFRC, SERPINA7, SFTPB, MST1, F5, FGA, VASN, TNXB, FCGBP, MBL2, APOB, HBB, SLC4A1, DEFA1, CD14, ZYX, TGFBR2, BCHE, ABCC2, MICU2, IGL, PZP, CFHR5, IGLL1, RTN4, PLTP, SAA1, HBA1, APOC2, LOC102723407, F13A1, LOC102724971, C1QA, APOC3, PLG, S100A9, MASP2, CFL1, OAF, CFHR1, ANG, TGFBI, TF, MYL12A, CLU, GGH, ECM1, MAN1A1, APOE, VTN, ATP5F1B, ICAM1, C2, B2M, ANGPTL6, PRDX6, SPARCL1, APOA2, LCAT, F10, PPBP, FCN3, FTL, IGLL5, PPIA, HSPA5, SERPINA3, APOM, VWF, CNN2, SLC2A14, ORM1, PGLYRP2, CFHR3, AFM, ERN1, FOXN4, C4BPA, CALR, TPM3, CFHR2, SPARC, SERPINA10, KRT1, CFP, PI16, APCS, F2, YWHAE, PDIA3, MYH9, TUBB, APOA1, TUBA4A, ANK1, CFH, LGALS3BP, ALB, TLN1, DBH, TYMP, FGB, LTF, CHN2, CFB, C9, ADIPOQ, ACTB, AMBP, GREB1L, MYL6, TIMP1, PROC, KNG1, MFAP4, IGFALS, CD5L, LCP1, CLIC1, LDHB, LRG1, IGFBP2, C1R, CETP, MINPP1, CAP1, QSOX1, PRDX2, CDH13, F12, CORO1C, LIMS1, ITIH3, CLEC3B, CAT, ITIH4, NEB, PARVB, APOC4, FCN2, LGALS1, HBD, A2M, FERMT3, KRT9, HBG1, C4A, BLVRB, GPLD1, GC, ALDOA, PRG4, LBP, AGT, C7, GP1BA, BTD, TTR, ATRN, C1QC, APOH, SERPINA5, SH3BGRL3, SYNM, ENPP2, C1S, TAGLN2, ITIH2, SERPINA6, SELL, CTSD, C3, C4B, IGFBP4, ANXA6, SERPIND1, RTN4R, KRT2, LYZ, ITGB3, YWHAZ, GSN, APOA4, HGFAC, INHBC, PCSK9, ITGA2B, TPI1, BST1, AHSG, LUM, CPN1, PF4, AZGP1, C5, ACTN1, SERPINC1, PKM, APOF, APOC1, COMP, A1BG, MMP2, HSPG2, CFD, CAVIN2, CST3, C4BPB, F13B, RNASE1, PIKFYVE, RAP1B, GPX3, EFEMP1, FGL1, SLC35D4, SAA4, C6, PIGR, RBP4, F9, GPI, PON1, ACTG1, CAMP, VCL, F11, CNDP1, FCGR3B, C8B, PFN1, TPM4, SELENOP, SERPINA4, COL6A3, JCHAIN, CAPZA1, CA1, HSPA8, STOM, PDLIM1, MMRN1, F7, SELP, THBS4, ACTR3, FBLN1, APOD, CPB2, FLNA, ALDOB, PARN, HP, ARPC1B, SERPING1, PRSS1, PROZ, SERPINF2, FETUB, HPX, PLEK, SHBG, ACTC1, FN1, LCN2, C1QB, KLKB1, SAA2, HRG, KRT86, LILRA3, PCYOX1, C8A, S100A12, SERPINF1, KRT10, GAPDH, AACS, TUBB1, ATP2A3, THBS1, S100A8, VNN1, IGFBP3
Column: media-10.xlsx-Spearman_corr-Protein_name
Caption: of the serpin family of serine protease inhibitors (Figure 4A–B, Figure S2B-C, Figure S3, **Supp. Files 10**)  Supplementary File 10. CRP-MS Plasma Proteomics Correlations. Results of Spearman correlation analysis between mass spectrometry CRP levels and proteins identified by mass spectrometry. Columns include: (A) protein ID, (B) SwissProt ID, (C) Spearman rho value, (D) p-value, and (E) adjusted p-value (q-value) via Bonferroni-Hochberg (BH) method

Paper: PMC7987038
